Paper: PMC8379451
Gene lists read by software from the paper's tables and supplementary files (Rummagene). Names were converted to human gene symbols, whatever the organism studied; row order is not kept.

Column: main.nxml--Sample_code
Caption: (color, taste, flavor, and texture) of different formulations and control samples are shown in **Table 3**  Sensory evaluation for each eggplant paste formulationF1F2F3F4F5F6F7F8F9Control
Genes (7): F2 F7 F9 F3 F5 ATP5PF F8
